Paper: PMC6510893
Source: Rummagene, which extracts columns of genes from supplementary tables. Genes are given as human symbols even where the study used another organism, and not in the table's order.

Column: 41598_2019_43483_MOESM2_ESM.xlsx-Sheet1-Conserved_breed-dependent_and_subline-dependent_innate_immune_responses_of_Fayoumi_and_Leghorn_chicken_embryos_to_Newcastle_disease_virus_infection
Caption: Supplementary Dataset 1
Genes (48): CAMP, CASP1, CASP8, CCL4, CCL5, CD14, CD4, CD40, CD80, CD86, CSF2, FAS, IFIH1, IFNAR1, IFNB1, IFNG, IL15, IL18, IL1B, IL2, IL4, IL6, IRF1, IRF7, JAK1, JUN, LITAF, LY96, MAPK1, MAPK14, MAPK8, MBL2, MX1, MYD88, MYH15, NFKB1, NLRP3, NOS2, SOCS1, SOCS2, STAT1, TICAM1, TLR3, TLR4, TLR5, TLR7, TRAF3, TRAF5

Column: 41598_2019_43483_MOESM4_ESM.xlsx-Sheet1-Unnamed_1
Caption: Supplementary Dataset 3
Genes (6): CAMP, CASP1, CASP8, CCL4, CCL5, CD14

Column: 41598_2019_43483_MOESM4_ESM.xlsx-Sheet1-Unnamed_2
Caption: Supplementary Dataset 3
Genes (8): CD4, CD40, CD80, CD86, CSF2, FAS, IFIH1, IFNAR1

Column: 41598_2019_43483_MOESM4_ESM.xlsx-Sheet1-Unnamed_3
Caption: Supplementary Dataset 3
Genes (8): IFNB1, IFNG, IL15, IL18, IL1B, IL2, IL4, IL6

Column: 41598_2019_43483_MOESM4_ESM.xlsx-Sheet1-Unnamed_4
Caption: Supplementary Dataset 3
Genes (7): IRF1, IRF7, JAK1, JUN, LITAF, LY96, MAPK14

Column: 41598_2019_43483_MOESM4_ESM.xlsx-Sheet1-Unnamed_5
Caption: Supplementary Dataset 3
Genes (8): MAPK1, MAPK8, MBL2, MX1, MYD88, MYH15, NFKB1, NLRP3

Column: 41598_2019_43483_MOESM4_ESM.xlsx-Sheet1-Unnamed_6
Caption: Supplementary Dataset 3
Genes (8): NOS2, SOCS1, SOCS2, STAT1, TICAM1, TLR3, TLR4, TLR5

Column: 41598_2019_43483_MOESM3_ESM.xlsx-Sheet1-Unnamed_1
Caption: Supplementary Dataset 2
Genes (52): ACTB, CAMP, CASP1, CASP8, CCL4, CCL5, CD14, CD4, CD40, CD80, CD86, CSF2, FAS, GAPDH, HMBS, IFIH1, IFNAR1, IFNB1, IFNG, IL15, IL18, IL1B, IL2, IL4, IL6, IRF1, IRF7, JAK1, JUN, LITAF, LY96, MAPK1, MAPK14, MAPK8, MBL2, MX1, MYD88, MYH15, NFKB1, NLRP3, NOS2, RPL4, SOCS1, SOCS2, STAT1, TICAM1, TLR3, TLR4, TLR5, TLR7, TRAF3, TRAF5
